Paper: PMC12495673
Gene lists read by software from the paper's tables and supplementary files (Rummagene). Names were converted to human gene symbols, whatever the organism studied; row order is not kept.

Column: 13100_2025_376_MOESM2_ESM.xlsx-Supplemental_Table_S5-Unnamed_5; 13100_2025_376_MOESM2_ESM.xlsx-Supplemental_Table_S6-Unnamed_5
Genes (127): NPIPB3, MRPS5, MAP3K7, SNX13, NATD1, HEMK2, THOC2, PRKACB, MRE11, TCEANC2, RBM26, DEK, PTPDC1, SEC63, THADA, TPST1, SPIN1, ATP23, CEP192, METTL15, RAD54L2, PARP14, DDX24, USP15, POFUT2, PHIP, CFH, TRPC4AP, ARFGEF2, DNAJC10, PTPN13, PYGB, LMAN1, SAMD9, DTD1, FDFT1, SH3D19, WDR11, KIF20B, NBPF3, SLC38A1, UTY, PPHLN1, SPATA18, HERPUD2, BIRC2, ZEB1, AP4E1, HUWE1, PRKRIP1, CUL3, GSK3B, AASDH, ITGB1, KANTR, USP45, USP25, RB1, MRPL13, ZNF730, INTU, SH3BGRL, NUDCD1, BBS12, PIBF1, FAM228B, USP9Y, ANTXR2, KCTD3, ZNF75D, STK3, APOL6, ARV1, RPAP2, DECR1, ZNF778, HEBP2, IMMP2L, MAOA, CYB5R2, GOLIM4, UBR5, GPHN, HERC1, HGSNAT, POLR3A, ZNF267, NOPCHAP1, UBA6, BLZF1, ZNF155, SEC24D, PRRC2C, CDK17, ACSL4, ZBTB35, LARP1B, BLTP1, DCTN4, CARS2, TMEM267, KIFAP3, KDM5D, KLHL20, TNRC6A, HEXB, DYNC2H1, DNAJC15, HADHB, PAK1, KDM5A, RNPS1, COQ7, SLC22A5, ASCC3, ZNF528, ZNF721, RBM43, SMAD2, MED21, ZNF638, NPR3, C8orf33, EXOC4, TMEM161B, NCR3LG1, YIPF6

Column: 13100_2025_376_MOESM2_ESM.xlsx-Supplemental_Table_S6-Unnamed_6
Genes (126): AP4E1, UBA6, COQ7, SEC63, INTU, KDM5A, MED21, BBS12, MRE11, TMEM161B, PRKACB, NPR3, HERC1, DTD1, APOL6, GSK3B, UTY, PAK1, SAMD9, SH3BGRL, RNPS1, PYGB, NOPCHAP1, ZBTB35, RAD54L2, RBM26, ZNF267, POLR3A, RBM43, ZNF75D, PHIP, ASCC3, DECR1, IMMP2L, ZNF528, MRPS5, CEP192, DNAJC15, DEK, NATD1, ANTXR2, HERPUD2, KDM5D, GPHN, HEXB, PRKRIP1, ZNF155, SEC24D, ITGB1, KLHL20, ATP23, PIBF1, HEBP2, KIF20B, RPAP2, GOLIM4, THADA, ZEB1, USP25, NCR3LG1, HGSNAT, MAP3K7, SH3D19, STK3, POFUT2, ARFGEF2, SMAD2, SPATA18, PTPN13, KCTD3, USP45, PARP14, FAM228B, ZNF778, TNRC6A, METTL15, MRPL13, KIFAP3, CYB5R2, BLTP1, HEMK2, TPST1, CARS2, TRPC4AP, FDFT1, TMEM267, PTPDC1, CUL3, USP9Y, ZNF638, THOC2, KANTR, MAOA, DYNC2H1, ZNF730, SLC22A5, DCTN4, NBPF3, SNX13, AASDH, NUDCD1, C8orf33, DDX24, UBR5, EXOC4, LARP1B, PPHLN1, PRRC2C, BLZF1, BIRC2, LMAN1, CFH, TCEANC2, HUWE1, WDR11, ARV1, DNAJC10, YIPF6, SPIN1, CDK17, SLC38A1, HADHB, USP15, ACSL4, RB1, ZNF721
